Paper: PMC11445209 (part 1 of 3)
Gene lists read by software from the paper's tables and supplementary files (Rummagene). Names were converted to human gene symbols, whatever the organism studied; row order is not kept.

Column: 18_2024_5449_MOESM1_ESM.xlsx-COSMIC-Unnamed_0
Genes (719): PALB2, SF3B1, EP300, TCF3, BMP5, GLI1, FGFR3, BCL6, EPHA7, VHL, PRF1, ERCC4, ARHGEF10L, HOXA11, CCR4, CLTCL1, GPC3, PICALM, NCKIPSD, TAL1, CDKN2C, ZRSR2, RECQL4, SS18, ERCC2, CCNE1, BTG1, NKX2-1, TNFAIP3, GRIN2A, CREB3L2, MLH1, PMS1, DNMT3A, H3-3A, FKBP9, KLK2, PAX8, GRM3, MSI2, SET, PPFIBP1, BUB1B, SRGAP3, LZTR1, EPAS1, SOX21, WT1, CASP8, TNC, ALDH2, SOCS1, PPP6C, HSP90AA1, BCL10, SIRPA, CALR, DROSHA, ANK1, MDM4, NDRG1, DDX10, STIL, MYB, CHEK2, COL3A1, IL6ST, CCDC6, NIN, TRIM33, PDCD1LG2, KEAP1, MUTYH, PLAG1, EGFR, MITF, VAV1, POLE, KAT7, PABPC1, NCOR2, IKZF1, SSX1, SFPQ, FAT4, LRP1B, SMARCD1, PRCC, MAPK1, BIRC6, PDGFB, MUC1, AKAP9, NPM1, EIF1AX, NAB2, FANCC, CHIC2, DCTN1, TP53, SHTN1, RANBP2, LMO2, KIF5B, PPM1D, MPL, CYSLTR2, RAD21, IDH1, RFWD3, SEPTIN9, IGK, MSH2, MAP2K4, SH3GL1, PCM1, KDR, DCAF12L2, CNTNAP2, CDH10, BCL11B, RABEP1, FAM47C, FOXO4, BCL11A, ARHGEF12, DDR2, MYH11, PRKACA, KCNJ5, TSC1, TAF15, MACC1, TFRC, ERG, MYCL, PATZ1, TFPT, EBF1, EML4, BCL2, PRKCB, CXCR4, TERT, XPC, KDSR, UBR5, FAM131B, SMAD2, TSHR, MSN, FAT1, SLC45A3, HRAS, JAK3, ARHGEF10, NUTM2D, NFIB, TFG, THRAP3, HEY1, DDX5, SBDS, RET, GATA3, CRLF2, FLI1, FGFR2, ATP1A1, APOBEC3B, POLQ, ACSL6, ZNRF3, CYP2C8, STAG1, BCR, FLNA, TCF7L2, NRG1, ACSL3, AR, ETV5, TCL1A, BCL7A, CRNKL1, FEN1, ZNF429, TBX3, BRCA1, DDB2, PIK3CA, KNL1, EWSR1, HSP90AB1, FGFR4, MAX, AFF4, LASP1, SFRP4, NUTM2B, STK11, LARP4B, LIFR, HOOK3, PIK3R1, SRSF2, PDE4DIP, CEP89, MYC, EZH2, CNBD1, TCEA1, ERC1, FSTL3, HOXA9, HLA-A, POLD1, FUS, MLLT3, H4C9, KIT, SLC34A2, PAFAH1B2, FOXP1, CASP9, FH, ZBTB16, ELK4, BRD3, PTEN, CIC, MGMT, TRIM27, KLF4, FIP1L1, MUC16, TFEB, NSD3, CD274, BAZ1A, MYOD1, ERCC5, ZNF331, MECOM, EIF3E, CD79A, LRIG3, FEV, MUC4, TRB, TEC, AXIN2, HOXD11, CSF1R, CEP43, NTRK3, VTI1A, IGL, SPEN, CBFB, PMS2, ACVR2A, EXT1, GATA2, MNX1, CRTC1, CARD11, PTPRK, NBN, COL2A1, ROBO2, PPARG, BCL3, ARAF, CTCF, TMEM127, TPR, PTPN13, ZNF521, CDKN1A, SH2B3, HIP1, BMPR1A, WNK2, SMAD4, ISX, KIAA1549, SPOP, NFATC2, CDH1, PSIP1, MEN1, FHIT, SALL4, PRPF40B, SRSF3, FBXW7, MYH9, FLT3, PRKAR1A, RNF213, BCLAF1, TAL2, GNAQ, CANT1, LMNA, PHF6, CUL3, SYK, MLLT11, HOXC13, NTHL1, NUP214, MLLT1, RUNX1, RSPO3, PBX1, CHD2, IL7R, PTCH1, ID3, MALT1, SDHC, NCOA2, TRD, MLLT6, TLX3, RPL5, MLF1, CTNNB1, DDX6, CDKN2A, SETBP1, ABI1, IL21R, TOP1, ARID1B, IDH2, TFE3, RAD17, ERBB3, CARS1, AFDN, CREB3L1, AKT3, WAS, SKI, ETV6, CCNC, FCGR2B, PPP2R1A, IRS4, ZMYM3, SS18L1, REL, STAT3, WWTR1, MED12, FCRL4, FGFR1, ASXL1, PTPRC, FLT4, KTN1, LATS2, PCBP1, NONO, PAX3, GAS7, ARNT, EPS15, NUTM1, MAF, CDC73, SRC, STRN, ZNF479, CAMTA1, JUN, ATM, PBRM1, SDHA, EED, RMI2, IL2, KDM5A, XPO1, PIM1, SSX2, MAP2K1, NOTCH2, RSPO2, WDCP, FANCE, KLF6, ELF4, PDGFRA, SMO, CD28, ARHGAP5, KAT6B, RNF43, KNSTRN, SMARCB1, ATRX, BCL9L, ZEB1, FANCA, DNM2, ATR, MLLT10, JAK2, PRDM2, ZMYM2, LCP1, ERBB4, CEBPA, NTRK1, TNFRSF14, TP63, KDM6A, FLCN, KAT6A, ERCC3, STAG2, PTK6, EZR, FANCD2, CCND1, USP44, NOTCH1, MB21D2, BIRC3, TRIM24, WIF1, RAD51B, CREBBP, MDM2, CRTC3, RAP1GDS1, TNFRSF17, CSF3R, CD74, MAP2K2, RHOH, RAF1, AKT1, PTPN6, POU2AF1, CTNNA2, EIF4A2, RPL22, XPA, NCOA4, TBL1XR1, CDH11, CDX2, DAXX, CDK12, MET, CBLC, CD79B, ZFHX3, CBFA2T3, GOPC, LEPROTL1, SSX4, CBLB, FES, APC, FOXR1, COL1A1, PTPRD, RBM10, ITGAV, JAK1, ETV1, CDK6, CDK4, KMT2D, BRCA2, ARID1A, TET2, PTPRB, CBL, CD209, POU5F1, KRAS, NFE2L2, NR4A3, ATP2B3, DICER1, FOXO3, TPM4, NCOR1, CDH17, TLX1, CHCHD7, CTNND2, ETNK1, MRTFA, LCK, BRIP1, SIX1, AMER1, SDHD, FNBP1, EXT2, NT5C2, BRD4, A1CF, FUBP1, NUP98, H3-3B, IGF2BP2, PRRX1, QKI, KMT2C, CLTC, SDC4, STAT5B, ECT2L, GPC5, SNX29, ARID2, PLCG1, CUX1, SETD1B, MN1, NACA, HOXA13, BCL9, SDHAF2, GATA1, LYL1, BAP1, PRDM1, N4BP2, NSD1, CNOT3, TRA, FOXO1, SETD2, SUZ12, TENT5C, BTK, CPEB3, RAC1, TCF12, CLIP1, CCNB1IP1, MTCP1, KMT2A, CCR7, SETDB1, PIK3CB, PIERCE2, S100A7, ARHGAP26, ZCCHC8, CREB1, RGS7, OLIG2, GPHN, COX6C, GOLGA5, NBEA, RALGDS, SOX2, ERBB2, CNBP, NFKB2, TPM3, NF2, GNAS, GMPS, CYLD, ATIC, FAM135B, USP6, SGK1, RHOA, MAP3K13, DGCR8, B2M, HOXC11, BCL2L12, RB1, ABL1, HNF1A, PAX5, GNA11, U2AF1, ELN, DCC, NCOA1, FANCF, PHOX2B, ESR1, SIX2, MYCN, SMAD3, RBM15, PDGFRB, CHD4, AFF1, USP8, P2RY8, TSC2, TGFBR2, CIITA, MSH6, FBLN2, MAP3K1, ETV4, ITK, HOXD13, RARA, MYO5A, AFF3, AKT2, IRF4, TET1, ALK, FOXL2, CDKN1B, CTNND1, NRAS, ABL2, SMC1A, KDM5C, MAFB, BCORL1, DDX3X, SEPTIN5, AXIN1, HMGA1, TRRAP, SMARCE1, WRN, CSMD3, POT1, BAX, BRAF, SPECC1, RPL10, FAS, RUNX1T1, LPP, CNTRL, LHFPL6, PER1, CHST11, RPN1, HLF, POLG, ATF1, DEK, FANCG, DDIT3, CACNA1D, SUFU, ACVR1, SDHB, EPHA3, SMARCA4, IGH, HMGA2, LSM14A, FBXO11, HERPUD1, FOXA1, DNAJB1, LMO1, NUMA1, ROS1, PAX7, ZNF384, HIF1A, CASP3, ELF3, LATS1, JAZF1, TRAF7, RGPD3, MAML2, ASXL2, SND1, MTOR, MYD88, STAT6, BARD1, ACKR3, CCND2, IKBKB, PTPN11, PREX2, PTPRT, OMD, PWWP2A, YWHAE, TRIP11, NF1, BCOR, FAT3, PML, SEPTIN6, TMPRSS2, ASPSCR1, LEF1, NSD2, ELL, PRDM16, CCND3, HNRNPA2B1, NFKBIE, CLP1, H3C2, BLM

Column: 18_2024_5449_MOESM1_ESM.xlsx-Targets-Unnamed_0
Genes (1886): RNF2, ERCC6L, SPRED1, SMG7, COL12A1, NFE2L3, RAB7B, WDR46, DAW1, COL17A1, EPOR, ERI1, SEC14L2, ACTN1, PRSS23, WNT5A, CA1, ARHGEF17, PLPP5, CHMP4B, PSIP1, ATP8B3, CNR1, SERPINB13, POF1B, FLCN, RRP12, CPLX1, PGBD5, SPATA22, SCARA3, KLHL7, DDX27, BAK1, MTCL1, LEMD1, NDC80, AFG3L2, CPAP, GALNT3, PAPPA, MTSS2, CFB, FLRT2, CEP152, POFUT1, ORAI2, PRKACB, POFUT3, TPD52, UBE2J1, BCL2L11, RARA, SLC35E1, FBXL8, OIP5, WNT8A, CPE, CD226, IFI16, IRAK3, RSL1D1, OVOL1, ZMYND8, FAM111B, PXDN, SEMA5A, NUSAP1, TEAD1, RPL39L, SYTL2, PKMYT1, PSG1, NCAPH, FBXL7, WWC1, PIN1, ASAP1, CCNA2, DUS4L, APOL2, ACSL6, SERPINE2, GDF15, MEIS1, NPEPL1, TPX2, HYCC2, GNL1, TFPI, ZNF546, CEP55, UNC5B, RASA4, VIL1, PER2, NEURL1, KCNT2, TMEM47, SLC30A5, TFEB, LMNA, TK1, PDK2, PLN, IGFBP3, TRMT13, PRR11, CHST13, DDR2, ATXN3, GRK5, STEAP4, SLC6A13, FRMD4B, CLTRN, EZR, N4BP2L2, NEBL, SPDL1, SDK1, HUS1, CENPA, PIF1, WDHD1, SAMD4A, HS2ST1, TNFSF9, DUSP10, RNF182, MYL9, ANKRD2, CITED2, NCOA7, TRUB1, TAGLN, LPIN2, JAK2, ROS1, IL1R1, SETD3, PHPT1, WFDC8, PRC1, PARVB, TNFAIP6, EPS8L1, ZNF436, F12, SMARCA1, SORCS1, AKR1C3, RRAGD, MAN1A1, DYRK3, IFNAR2, MED8, SLC2A12, NKX3-1, AFP, DERL1, SIDT1, HIVEP2, MINDY1, ANKFN1, CKAP2L, PBXIP1, NCAPG2, ARHGEF4, LMNB1, TUBE1, DDAH1, NDUFB7, NUP62, DDX39A, ORC6, ZBTB44, FGF9, SLC9A9, HMMR, PARP16, CCNF, BRCA1, STAMBPL1, GRAMD2B, CRY1, H3C10, SAMHD1, MTHFD2L, RNF150, APOBEC3A, DCAF1, MYORG, STRIP2, FEN1, TRMT5, PPID, SCAPER, TPTE, CRYAB, SPSB1, STARD8, ESRRG, YY1AP1, KRT80, HYI, CLCN5, ZYX, AMOTL2, TBC1D1, PRUNE2, OR7E24, RAD1, KLK3, CEMIP2, EHD1, AKAP10, IVL, RNF167, FAT2, TNNT3, ARK2C, CPXCR1, STAG3, CLEC4M, SOX13, DEPDC1, MNS1, H2AX, CXCL2, KRR1, GINS2, MATN3, BPGM, PRIM2, JAG1, TXNIP, ZNF608, GKAP1, TUBB3, HIVEP3, BTBD8, KCNC3, IQSEC2, HACD1, VCAN, MYBL1, DSG4, LILRB4, ORC1, H2AC8, SPC25, FMN2, TPMT, SSBP2, KLK10, TRIB1, ZNF273, CCR6, NTN4, ADAMTS1, MYADM, CITED4, TP53INP1, MTFR1L, FZD7, NRCAM, TLE3, ADAMTSL4, PCDH9, CRIM1, SAA1, H2AC6, TXNDC11, COL28A1, SOX9, MTIF3, WIPI2, CD14, ITGB2, BAG1, ISYNA1, LYN, AP1S3, TTC12, SH3RF1, FOXRED1, SNRNP200, FBN1, BIRC5, USP37, SULT1E1, NHSL1, PGBD2, NSD1, PSG6, ZFP36L2, LOX, FAM111A, FOXO4, LRRC14, TNFSF10, TSPAN2, SPCS3, GATA3, IKZF4, GUCA1A, CHD2, ABI3BP, MEGF6, HEXB, RASSF6, GSTM5, DNMT1, GAS6, ALDH3A2, WFS1, SLC16A6, NID1, THSD4, OSBP2, ZC3H12C, DNM3, RYR1, AGK, EPCAM, DYNC2I2, NOCT, UBE2C, ZBTB7A, SLC44A2, LONRF3, CNN3, ELF3, ALDH3A1, ZNF169, CD69, SMC2, KRTAP4-8, GABPB2, BUB1, GPM6B, KRT34, MITF, CEP126, PPIL2, PELO, CCL28, PFKM, LYPLAL1, LPAR5, KIAA0513, SQLE, LPXN, RECQL4, SLC35B4, CCDC18, CDCA8, OBSL1, NT5DC4, TMEM127, PLOD2, ADGRG2, SMARCA4, TMEM67, FOXQ1, GPR4, SENP6, ATP1B3, NR4A2, YPEL2, ZMYM2, PTGR2, NMNAT2, CBLB, PEAR1, TSHZ2, RBM10, CENPU, SNN, EGR1, SFRP1, MATR3, TGM2, IL31RA, ACSL3, TDRKH, PLA2G4A, PPFIBP1, IFNGR1, BMP2, GK2, SAMD1, GPNMB, SOCS1, USP1, NCBP1, TRIM42, INSIG1, CHM, FN1, COL1A1, NADSYN1, SACK1D, LAMA4, HS3ST3B1, ZSCAN31, DALRD3, JUNB, HIC2, CHD6, MPRIP, PCDH17, KIF15, CDC20, RMDN2, UGT1A4, SEC61A2, TRPM1, HSD3B1, SRGAP2C, BCL2L1, ZMYM5, QSER1, SLC44A5, KIF21A, MET, PSG9, CCPG1, RACGAP1, PARD3, RFTN1, SGK1, PPP4R3B, ATAD2, TMPRSS15, THNSL1, VPREB1, DNAH11, TDRD9, MAST4, RBM6, DBF4, LIG1, RNF41, CDC42EP3, ERBB2, TAOK2, MMRN2, CLN6, PLXNB1, BMP2K, CCNE2, PLK1, RAD18, CSTA, SLC45A3, TRA2B, TMT1A, PHTF1, HES1, PIK3R1, OTOS, CDK18, FBXO5, STRA6, BAX, KLK2, PDK1, IRX3, PWWP2A, KIF11, FAM110B, NBEAL1, SERPINE1, KRTAP5-2, PHF21A, RRBP1, GGH, GOLGA8B, NCAPD2, FANCD2, SLC6A14, TNPO2, MOSPD2, ITGBL1, CLIC5, UHRF1, BIN1, BAIAP2L1, ATF7IP2, LDLRAP1, HMGB3, RFC4, SGPP2, GTPBP6, NRDC, MKI67, ALG12, RCSD1, EXO1, IVNS1ABP, NEGR1, FOLR3, CAVIN1, MYOCD, GARRE1, DAP, AP5Z1, PIK3R3, LPAR6, COQ7, ZNF385B, UGT8, KRT13, NT5E, KDELR3, ALPK2, ALDH1A3, ASPM, SNX24, TNNT2, KIAA0040, SLFN13, TRIO, HBB, CKS2, TUFT1, RELB, HSD17B6, EPHA4, HABP4, TRAF7, OASL, ZNF555, PERP, FBXO4, HMBS, IFI44, MFAP5, YARS1, RHOBTB3, MED26, STK10, GLS, FBLN5, YPEL5, TEAD4, ADAMTS17, SH2D4A, DUSP4, GTF2H2, CDCA7, CCDC80, FYN, PABIR1, FSTL1, DGKZ, AURKA, RPL22L1, TRPC3, SLC28A1, TCF4, SLC4A10, AFAP1L1, TPM1, SPAG1, CHST7, RASEF, NUF2, PDGFD, SRD5A1, CDK16, CCDC97, HOXA1, NECTIN1, TCEAL3, AP4E1, LENG1, SV2B, TMEFF2, CHML, SLC7A6, FIBIN, MRPS34, AGFG2, TAL1, KRT24, FST, MAP9, BACE1, ALDH5A1, HCK, GAS2L3, GJC1, DHRS3, SERPINB3, SLC6A15, PCNA, OR2H2, NIPAL3, H2BC5, MIER3, ZNF225, TROAP, SEMA6D, TMEM64, PRRG2, ECPAS, RAD54B, RTN4R, LIMA1, USP20, GLIS2, LCN2, MELK, RIMKLB, CLIC3, CHEK1, SAMD9L, BPIFA1, CDC25C, HRCT1, ST3GAL6, SERPINB2, CDC6, EME2, COL4A3, H4C6, CDON, NALCN, SKP2, UBE2J2, KLF9, USP5, METRN, CYP4F3, WTIP, RNF181, FOLR1, ULK4, RNASE4, SLC25A15, NCAPG, ABLIM3, TM7SF2, RAD51C, DIAPH3, KYAT1, DTL, NEK2, UACA, KRT18, EGFLAM, RBM28, RNF207, ALPP, ASPHD2, ESPL1, OSGIN2, CFAP251, BCAN, PTGDR, SIRT6, AGPAT3, AAAS, PNISR, METTL15, ACOT7, SPATA18, CDHR2, KPNA2, KMT5C, PENK, TRIP13, ATP13A3, GLDC, PCSK6, ETV6, LRRC8C, KCNK1, CARMIL2, MAN2A2, TMEM119, DYNC1H1, PDLIM4, DCK, ULBP1, COQ8B, DAAM1, SLC25A23, PDLIM7, KRT4, EXT1, CLDN18, SLC25A25, DLX4, MMEL1, PDE4D, PANX2, DIP2B, DLX1, EFEMP1, SH3TC2, YME1L1, FASTKD2, UGGT2, SPINK6, SHMT2, PNRC1, BANP, ZDHHC11, USP53, HPGD, PGAP1, PHGDH, LIFR, PABIR2, FOXO3, CDC7, DENND4B, SRGN, GPR108, KRT16, SPARC, CDK9, MMP28, FOXK1, ZNF672, DPF3, SVEP1, REL, SYNJ2, STOX2, DEPDC1B, EMG1, AKAP13, CCL20, RUFY3, CEP78, NIN, PDGFRL, GCAT, MTFR2, TAB3, DUSP1, MND1, SCHIP1, NDP, AFG2A, ST6GALNAC2, SIAE, SPC24, DUOX1, GBP2, AMELX, TRIB3, TOP3B, PASK, DMGDH, RFC3, CALU, PIK3C2B, DOCK5, EPO, FAM76B, KAT2B, SFXN5, MAOA, DNAJC6, CAVIN3, HSPB8, LAD1, COLEC12, XIAP, CENPM, RTN1, CD1D, CALB1, SRSF5, FRY, ZSCAN1, CDKN2C, RASSF7, DNAI4, SGO2, PDXK, CD209, FZD5, RFT1, ALDH3B2, CCDC88A, ARSD, H1-0, RICTOR, CLDN1, APCDD1, SCAF11, IDH2, RHOC, SMC4, SLC60A2, DNAAF5, DACH2, SSBP1, TSC22D3, BRIP1, SCLY, IFI30, ALOX15B, MAP6D1, TUBB2A, SLC2A3, NUDT10, IFIT1, MTM1, NUP210, NPHP1, TP63, MARCKS, ATP13A4, ZFYVE9, CRABP2, ADGRG6, PDE4A, CHST3, MMP16, LILRA5, PEG10, MYO1C, DHRS13, SULF2, MAP3K20, PLK4, POLH, CTSS, GPBP1L1, MAD2L1, CCN1, CDKL2, MT1F, BDNF, LOXL2, B3GALNT1, CXCL1, SLC22A3, TENT5A, TGFB2, ADAMDEC1, CXADR, CTNNAL1, SEMA3B, MAFB, MCTP2, SRRT, KMT2C, SPN, CENPL, TSPAN3, ATP6V0A4, ATP4B, AK2, NDE1, BTN3A3, SMAD5, RABGAP1L, MACF1, GAREM1, HSD17B2, MXD1, UGCG, GABRR1, SYCP2, VLDLR, AMACR, TINCR, CRACD, HEG1, RAB23, GNG11, SPRY4, ABCC9, ITGB5, EIF1, IL1A, STC1, KRT10, RHOBTB1, OPN3, SLC26A7, DUOXA1, AKAP12, POLQ, CYLD, CCND2, CENPF, ZNF335, TNFAIP2, TICAM2, NDRG1, PTGER4, TRAF3IP3, MOB3B, CCN5, S100P, WNT16, SOX4, FAM3C, AKT3, GMPPB, ARMC8, GPSM1, FSTL3, RARRES1, NHLH2, RRM1, CDK14, PNLIPRP3, SNRPB, TEF, BARD1, TMEM171, SERPINB5, ASAP3, PECR, MPPE1, GPATCH2, MAN1A2, ARMCX4, ANK3, IFRD2, HMGCLL1, SP1, A2ML1, EIF2B5, ZNF100, NF2, RHOT2, TYSND1, ABCA12, ANLN, SERPINA3, TCF7L1, S100A7, TP53I13, ZNF518A, CMTM7, ZNF101, ZNF420, EMP2, MSRB3, CCNG2, N4BP2L1, RCAN1, TM4SF20, MYOT, SYT8, TAS2R50, OLR1, RNASE7, H2AC25, TTC9, IL33R, LRR1, SPINK13, DUSP6, SELENOP, TRAM1L1, TRIM15, MCM5, SHB, TCEAL2, SYNPO, DNAJC12, COL5A2, AURKB, DECR1, SPRR2B, NUDT12, BICC1, CROT, SLC1A4, ASTN2, CYP39A1, EVA1A, FANCB, PHF11, PHF3, PLGLB1, MME, HMGA1, LITAF, CENPE, ZNF451, NLK, PSG5, SH2D5, KDELR2, LYRM7, MSX2, PRR16, SVIL, KLK5, UBE2D1, PLA2G15, KLHL24, TRABD, CREB3L2, SNCG, WDR18, WWC2, CDCA2, ZNF367, PDK4, ZNF711, CXCL14, KRT7, MRPL43, PTPN21, B4GALT4, CEP85, MAP2K3, BLM, MAF, IFIH1, CDC25A, SPRR3, BBOX1, BTD, G2E3, SCAMP4, MYH11, MED22, NRAP, SLC7A11, LMNB2, VMP1, CCNB2, MVD, ADAMTS6, CLCA2, NFYB, CHORDC1, OAS1, TMEM160, DENND4C, S100A9, STX12, KLK7, HACL2, PPIL6, APOOL, OGFOD2, ULBP2, SPTLC2, FRAS1, CHI3L2, MPZL2, DST, DLX2, LRRIQ3, SH3BGRL, TLCD4, MCM7, TSPAN32, TGM4, MCC, IGF2BP2, PSMD9, BST2, BDH2, GTPBP10, PA2G4, ODC1, CAVIN2, MTA3, SLC7A8, NAP1L2, LY6E, ICAM3, NR2C2, CD9, CD302, TNS1, SESN3, S100A8, CDT1, EXOC7, MCM3, GPRC5C, ACAP3, PCMTD1, TJP3, NAA40, LZTS1, TCF19, ITGB6, CYP7B1, NDC1, RNASEH2A, FAM107B, HAS3, UPK2, ANXA9, SH3BP5, BTG1, RBBP6, SERTAD4, PIK3C2A, GNRHR, ARL17A, SERPINH1, NUAK1, ESRP1, CASZ1, ZEB2, E2F1, EVI2B, GALNT15, TBC1D24, UROD, LRP8, USP42, ALCAM, CPVL, KRT15, ZCCHC2, RAB11B, CARD6, CYSLTR1, CSRNP2, PDE4DIP, VWA3B, TBX18, TOP2A, BBX, IFI27, CTLA4, BET1L, PTPRJ, PVR, FLVCR1, TIPE1, MRS2, MYPN, CDKN3, COTL1, SLAMF7, ZMYM3, PSRC1, NAV3, CTTNBP2NL, COL4A1, HDAC9, EHF, NPL, ADM, TWSG1, NOS1AP, SEC24A, TXNDC5, RFC5, ZNF789, DLC1, ABCB1, SSR3, INHA, KCNB1, HS6ST3, STIL, SHCBP1, ELL3, TRAM2, NACC2, MID1, DCN, KIF14, UBE2T, SYTL4, BRAP, COL8A1, WDR4, CLEC3B, LARP7, ARHGAP30, FDPS, ANKRD12, CADM3, POLD1, NOL3, GAS1, INHBA, TMEM80, SHC4, POLA2, PRTFDC1, GJA5, AQP3, NR2F1, ETV5, POLR2A, ELOVL6, EZH1, MPEG1, GTSE1, TMEM54, ARHGAP28, IL1B, IFNA7, TMEM139, CNOT2, PDZD2, HNRNPH2, WDR62, AFF1, DSPP, RIMS3, ASB6, ITGAL, GNAQ, LAMB1, ATOH8, GATAD2A, UBE2D4, CIBAR1, BTC, DSG3, CAT, TMEM40, KIF20B, SAMD9, L1CAM, PDLIM2, PROS1, SSTR2, AASS, PATZ1, LRCH3, HECW2, CYB5B, BCAP29, NR3C2, PCDHB10, DYNLT2, IL1RN, DENND2C, DNAJC4, UBASH3B, PPARA, NAB1, SAE1, TRAFD1, TIMM10, FRMD6, QSOX1, PHLDB2, TMEM39A, LAT2, STC2, TMEM97, GRK6, TACC3, PLD1, YTHDC1, CDK2, PMEPA1, RASAL2, PAPLN, ZNF302, ZNF107, FLNA, ZBTB43, SLC25A29, CCDC124, IDI1, DNER, POLE2, ARHGEF7, MYO6, WNT10A, FSCN1, SGCD, DHX37, NASP, ACTC1, SKIC8, CWC25, BDKRB1, GREB1, CIT, SYDE1, SFTPB, RAB3B, KCNH5, ID4, IRAK2, IRX5, PLCG1, EPPIN, DAB2, SUV39H1, STMN1, PRKD2, EPN1, CTSC, TMEM63C, SPAG5, TMEFF1, GPR107, KLRC3, SPARCL1, CCN2, KLHL21, PCDHB14, CFLAR, ZNF506, VPS13C, DUSP9, KRT1, B4GALT5, ABCA8, CLEC2D, TOX2, AKR1C2, NEIL3, RNH1, SLC25A37, SUGP2, SNX5, TMEM201, NR0B1, CRLF1, WEE1, MAN2A1, CDC20B, NECTIN2, BRPF3, REEP1, GPC6, ZNF750, RHOV, CYP1B1, CPEB3, CGN, DOP1A, ANKRD30B, HMGN2, TYRO3, HMGB2, ERG, PRKD1, USP13, MCAM, CCNL1, CENPK, GPR88, DNAJC21, CALM1, GALNT14, DLGAP5, THBS1, S100A14, PALS1, ST3GAL3, YPEL3, SELENBP1, COL2A1, USP28, TRADD, PARD6A, PCLAF, ECT2, ARSJ, CA8, GLS2, ARRDC3, AFDN, SH3TC1, SLIT2, CDH2, ITPR1, MDFIC, RNF128, CAP2, TMEM158, MAGEB6, PDE4B, EXOSC9, SKIL, TYMS, ST6GAL2, ZNF785, CIP2A, CR1, B3GALNT2, TMEM120B, SRD5A3, CLSPN, DPH2, THRA, ST6GAL1, MAGED1, RCCD1, FUT8, SLFNL1, GADD45B, RSAD2, PUM3, SOD2, RNF34, TRAF4, CDC14B, RIMS2, SLC16A4, ZNF292, MAST2, ABCC3, XPNPEP1, AXL, STOM, INTS4, TAF1B, ELL2, RYR2, CSE1L, PTPN1, PIMREG, SLC7A1, ZNF655, ELF1, ZNF680, TMEM63A, RAB12, SP100, ZNF688, VCF2, PRMT5, KLK11, FADS1, ARL14, JPH1, FIGNL1, ATXN1, ASF1B, PLAC8, PROM2, HECTD2, AZGP1, SPTA1, ZBED4, CSRP1, ILK, KLHL41, PHF19, ABHD2, SLC16A7, MGLL, RAD51AP1, RTKN2, CTSD, CLK1, OR7D2, CYP20A1, MTHFSD, CFI, MSI2, ANKRD28, USP7, PTPN13, WDR5B, DUSP16, SLC2A5, CDK6, KLHDC1, ZNF626, ETFRF1, CENPV, PDCD6, FZD1, BDP1, TUBB6, KNL1, KLRC4, ING3, RHOF, ALG5, MLLT6, ZNF783, FANCI, RAB5A, DPP10, CDH4, KCTD15, FYB1, RPL10L, NLGN1, ZNF333, COX7B, SLC39A8, RAB40C, ZNF254, ZSCAN16, ARHGEF26, PRDX2, FILIP1L, SYDE2, BLNK, ALB, FGF2, TECPR2, CCND1, PSG3, PRR15L, SDCBP2, ASPH, CCDC136, BACH1, LRCH4, LRRN1, HDAC7, SLC10A2, STON2, CDH11, FANCG, ZWINT, MCPH1, RAD51, DAPL1, GMNN, AMIGO2, PHLDA1, KCTD14, NFKBIZ, NOTCH3, ADGRV1, CXCL8, SOBP, MCM2, PCF11, ELOVL5, INPP5D, USP6, F3, COMT, EPB41L2, ACYP1, MICB, AKAP6, OSBPL5, CAMK2N1, EGFR, ATG7, MATN2, TEX9, SLC45A4, SAA2, TIMELESS, SLC4A4, BTNL3, UNC93B1, ZNF738, ZNF32, AGAP3, EXPH5, LHFPL6, SORBS2, NAV1, SSX2IP, ALDH2, USP39, CDH6, ZEB1, FBN2, MED13L, CHST2, DMXL1, H2AZ1, DRAM1, LTBP2, GTF3C5, CYP2U1, POLD4, CX3CL1, AKR1C1, MALT1, ABCC2, TTK, ATRNL1, TC2N, PRLR, CELF2, DFFA, DCLRE1C, TRA2A, FZD2, GYS1, IVD, ELAVL1, NSD2, PPM1H, LIMCH1, CHST14, TELO2, SFXN2, PLCB4, CEP44, SEZ6L2, EBF4, BUB1B, H4C3, ATP1B1, COL4A2, GCNT1, STXBP6, ZNF10, GANC, DHCR7, USF3, MGAT4A, PCDH7, CLDN7, CENPN, NABP1, FGFR1, GINS1, PLAU, TUBA4A, PM20D2, TBXA2R, HLA-E, MUC5AC, RIN1, KHDRBS3, PBK, SPIN3, SORBS3, H2BC12L, SLC25A12, TPM2, MCM6, GLMN, IGFL1, ASB14, SPINK1, CPNE2, ZBTB14, FXYD5, ARHGEF28, CIZ1, HSPG2, SLC29A2, CLU, PCSK1, SLC1A3, KRT8, LMF1, DBP, PRKRIP1, COLGALT1, TNRC6B, CTH, GPR161, CDK10, FXYD3, IQCF1, ANKRD6, EML2, ACTR2, EHD4, PLEC, CA12, DMD, RRM2, VNN1, ANKRD1, BCHE, NFE2L2, ZBED2, LETM2, DNAJC13, CLDND1, RAPH1, MAP1B, CNTN1, SBSN, MTSS1, HSP90B1, CTPS1, DSCC1, HELLS, TFDP1, MAP7D2, PDE5A, SMCR8, MAPK6, KDELR1, PTPRZ1, PHLDA2, KRAS, CAPN6, CETN3, SPRR1A, ZXDB, SYNE2, TRA, CRELD1, PNMA2, PCOLCE2, MATN1, SLC37A2, GNPTAB, CD86, KIF4A, CDCA7L, NUDT15, SMPDL3A, ZNF503, LTBP1, DIP2C, KIF23, LRRC3B, ZNF496, GLI2, NIFK, ACOT8, VSNL1, PIP4P1, CLN8, MRPL12, KIF2C, SH3YL1, AKAP9, NFKB2, ZNF808, SEC61B, TMPO, PPP2R2C, PMP22, DCAF8, PSG4, ANK1, MZF1, GNG7, FBXW7, PTGS2, FTO, PIN4, RDH10, ZNF141, PDCD2, PARVA, ZBTB1, IL6ST, CCNB1, ZNF224, ZNF585A, TGOLN2, AKR1C4, TSPAN15, SEMA4F, NARS2, TRIM6, CST6, HYOU1, BRCA2, ATP8B1, MGP, TUT7, ITGB8, TAS2R10, IFT74, ZNF398, ZNF320, IQGAP3, DUT, DRP2, SETD2, WTAP, IDH1, GJB5, RIC1, E2F7, RBBP7, DYRK2, TCOF1, CYCS, CDCA3, HTR7, ABCG1, PHYHIPL, STING1, FBXO32, PIAS2, FGFR3, CEP164, TNC, CENPH, PLAAT2, NEK6, H4C8, TMC5, SPECC1L, KIF20A, RBM12, RAD51D, SRSF11, MAML3, CFAP92, BCL3, DMC1, EXTL3, HMGA2, PDS5B, FOXM1, MYCL, PSME1, ACAT2, PDCD4, DDX11, PKP4, NT5DC3, OMA1, ZDHHC18, SLC37A4, IRF6, ATP1A4, CLDN19, PALMD, TRIM69, HES2, OXCT1, MICALL2, TUBG1, DHFR, EGFL6, SNTG1, DMAC2L, POC1A, ZNRF3, SMAD7, SIM2, MCF2, B4GALT6, EXD2, CFHR2, BLMH, MCM10, RHOU, NAP1L5, HLA-DRB1, SSTR1, DIPK1A, RFFL, SPATA6, AMPD3, DSC2, ZNF326, ADCY6, ARX, ARL17B, ARHGAP29, HELQ, PRICKLE1, MED16, SPOCK3, SEC22C, SLC20A1, CXCL3, PRELP, ADAD1, HACD3, SLC46A1, BCL10, EEF1A1, TBC1D12, TAP2, RABEPK, KRT6B, COL4A4, MYBL2, TINAGL1, PAK6, TNFAIP3, CTSF, PXMP2, DIS3L2
